Paper: PMC8549165
Gene lists read by software from the paper's tables and supplementary files (Rummagene). Names were converted to human gene symbols, whatever the organism studied; row order is not kept.

Column: 12944_2021_Article_1554.nxml--Gene_names
Caption: 4A. Then, to ensure the stability and feasibility of clinical prognosis based on these **2**  The multivariate Cox regression analysis of11 prognostic genes in bladder cancerFASNMBOA7SERPINA6PPARGC1BFADS1HSD17B1AKR1B1PLA2G2FCCDC58CPT1BOSBPL10
Genes (11): AKR1B1, CPT1B, FADS1, FASN, HSD17B1, MBOAT7, MIX23, OSBPL10, PLA2G2F, PPARGC1B, SERPINA6
